Source: Rummagene, which extracts columns of genes from supplementary tables. Genes are given as human symbols even where the study used another organism, and not in the table's order.

Genes (32): RAD51D, FANCL, XRCC1, ATM, FANCA, RAD51B, CDK12, MSH6, PTEN, RAD51, ABCB1, PALB2, RAD51C, EGFR, MLH1, PMS2, ATR, BRCA2, RAD50, MRE11, UGT1A6, BRCA1, ERCC2, CHEK2, CHEK1, TP53, BARD1, ERBB2, VEGFA, NBN, MSH2, BRIP1
Column: jamanetwopen-e2242370-s001.pdf-3-Biomarker
Caption: searched 9 columns for these trials using a Python script (see eMethods in the **Supplement**)  eAppendix. Supplementary Methods eReferences eTable 1. Number and Percent of Clinical Trials (of 887 Total Trials Identified) That Study Germline Data for Each Cancer TypeeTable 2. Biomarkers Associated With Trials With Germline Data in TrialtroveeTable 3. Mechanisms of Action of Drugs in Trials With Germline DataeFigure 1. End Points in Oncology Trials Using Germline Data for Eligibility vs. Trials Not Using Germline DataeFigure 2. Outcomes in Oncology Trials Using Germline Data for Eligibility vs. Trials Not Using Germline DataeFigure 3. Percent Accrual in Oncology Trials Using Germline Data for Eligibility vs. Trials Not Using Germline Data  Click here for additional data file

Genes (37): CYP2B6, PARP1, KDR, VHL, PIK3CB, CYP3A4, FANCC, ERCC1, BLM, GSTP1, CYP2D6, NF1, UGT1A7, RAD54L, EGF, CYP3A5, CCND1, FANCF, FCGR3A, HLA-DRB1, DPYD, BAP1, PPP2R2A, FANCD2, MTHFR, FANCG, CYP2A6, UGT1A8, DDX41, ARID1A, FCGR2A, FANCM, CYP2C8, WRN, RET, ABRAXAS1, PIK3CA
Column: jamanetwopen-e2242370-s001.pdf-4-UGT1A1

Genes (32): CYP1A2, CEBPA, PGR, IDH2, AFF1, SMARCA4, IGH, ESR1, KRAS, EPCAM, STK11, CALR, CXCL8, CCNE1, BCL2, PIK3CG, BRD4, TERT, TNF, NOTCH1, PDGFRB, ABCG2, RB1, ATRX, IDH1, AKT1, RRM1, BRAF, FGF2, CUX1, CDK6, BCR
Column: jamanetwopen-e2242370-s001.pdf-5-PIK3CD

Paper: PMC9669814
